Paper: PMC11874670
Source: Rummagene, which extracts columns of genes from supplementary tables. Genes are given as human symbols even where the study used another organism, and not in the table's order.

Column: 12917_2025_Article_4473.nxml-Table_1-Target_gene
Genes (5): IL17A IL22 IL4 MUC2 TLR4
